Paper: PMC12714668
Gene lists read by software from the paper's tables and supplementary files (Rummagene). Names were converted to human gene symbols, whatever the organism studied; row order is not kept.

Column: DataSheet3.csv--Gene_Symbol; DataSheet1.csv--Gene_Symbol
Genes (18): AHR APOE APP AQP4 BIN1 ENO2 FLT4 HCRT HTT LYVE1 MAPT NFKB1 PDPN PTEN S100B SLC2A1 SLIT2 TREM1
